Paper: PMC13568470
Gene lists read by software from the paper's tables and supplementary files (Rummagene). Names were converted to human gene symbols, whatever the organism studied; row order is not kept.

Column: v1.xml-Table_3-Gene
Genes (9): ASXL1, BCOR, EZH2, RUNX1, SF3B1, SRSF2, STAG2, U2AF1, ZRSR2
